Paper: PMC2430192
Source: Rummagene, which extracts columns of genes from supplementary tables. Genes are given as human symbols even where the study used another organism, and not in the table's order.

Column: 1746-6148-4-18.nxml--Gene_symbol
Caption: of MacVector (ver 7.1) (Accelrys) software and publicly available ovine and bovine sequences (Table **5**)  Oligonucleotide primer sequences used for qRT-PCR and recombinant protein expressionRPLP0IL-1βIL-6IL-8TNFαCD14CSN1S1CSN2S100A12rS100A12PTX3rPTX3rtnPTX3
Genes (37): CAMP CD24 CIDEA CLU CSN1S1 CX3CR1 DDX5 EPB41L1 EPHA1 EPHA7 ERBB4 FGFR1 FLNA GATM GPX4 IL13 IL1A ITGA3 ITGB4 KIT KRT5 MET NFATC4 NGF PDGFRA PFN2 PPM1J PRKCA RETN RHOB SFRP1 SNX19 SPP1 TGFBR3 VCAM1 VCL VIM

Column: 1746-6148-4-18.nxml--Gene
Genes (7): CD14 CSN1S1 CSN2 IL6 PTX3 RPLP0 S100A12
